Paper: PMC7226812
Gene lists read by software from the paper's tables and supplementary files (Rummagene). Names were converted to human gene symbols, whatever the organism studied; row order is not kept.

Column: cells-09-00834.nxml--DCAF
Caption: our study, six of these DCAFs were found in the CRL4UN and in CRL4HBV (**Table 2**)  DCAF receptor proteins identified in the CRL4 of human liver: Six DCAF receptor proteins were identified in the CRL4 complex from both uninfected and HBV-infected human hepatocytes. HBx, a viral DCAF receptor [26,29,83] (reviewed in Reference [34]), was also identified in the CRL4 from HBV-infected human hepatocytesWDR23WDR42ACRBNLIS1RBAP48CDW2-
Genes (5): DCAF11, DCAF8, PAFAH1B1, RBBP4, WDR26

Column: cells-09-00834.nxml--Alias
Genes (6): CRBN, DCAF11, DCAF8, PAFAH1B1, RBBP4, WDR26
